Paper: PMC12394146
Source: Rummagene, which extracts columns of genes from supplementary tables. Genes are given as human symbols even where the study used another organism, and not in the table's order.

Column: Table2.xlsx-Sheet_1-Unnamed_0; Table1.xlsx-心脑血管-Gene
Genes (32): PTGS1 ABCC9 ACE VKORC1 SLCO1B1 CACNA1C ABCG2 ITGB3 LTC4S BDKRB2 APOE CES1 PEAR1 KCNJ1 ADD1 NEDD4L CYP3A4 AGTR1 PLCD3 ADRB1 PTGER3 MTHFR ACY3 CYP2C9 CYP2C19 ABCB1 CYP3A5 CYP4F2 GNB3 CYP2D6 GP1BA AGT
